Paper: PMC12619835 (part 8 of 10)
Source: Rummagene, which extracts columns of genes from supplementary tables. Genes are given as human symbols even where the study used another organism, and not in the table's order.

Column: 41467_2025_66007_MOESM12_ESM.xlsx-CB6644_H3K27ac_Up-Nearest_Gene_Name
Genes (2261): TM4SF5 TMC1 NDUFS4 PSMA6 RCOR3 CLEC2B HTD2 POLR3D KDM2A RAB1B OR4D9 FAM107B COLGALT1 ANXA1 ATP6V1E1 ARAP1 ZFP36 VEZF1 AUH SMARCAD1 ASAP2 OAZ1 CTC1 PPP4R3B IQGAP3 EGR1 HAPSTR1 BTBD19 RMP64 GIGYF1 ITM2B ANKDD1B VPS54 RBBP8 OSBPL9 HTATIP2 AP5B1 ZC3HC1 PML SLC25A53 SIRT6 PRTFDC1 ZNF107 DLAT CDC27 IPO11 UBQLN2 CCNT1 ITSN1 CTF1 CAMKK1 SP1 SDR39U1 PEX16 POLR1F HTRA2 B3GNT3 ALKBH3 NCOA7 MRPS30 ACTR3 MSL3B STOML1 TRIM32 CAB39L TFPI KCNU1 KNL1 CASP4 FNBP1 ZNF136 EID3 RPRD1B ETV4 TRIM55 RPL4 DDX6 PRSS23 LIMA1 NASP BMAL1 ZNF718 MAMSTR TM4SF1 ASH1L UBA2 USP36 H4C8 TRAPPC13 ANP32E EDF1 NDUFV2 PDCL MATCAP2 ABT1 TRPC1 DHDDS INSIG2 TJAP1 RNF11 FBXO46 MTG1 ABCA1 INTS5 FOSL1 PTK2 MGAT1 NCAPH2 BOLA3 CCDC90B C11orf52 SERPINE1 ALDH3A2 POLR2D HMBOX1 ZNF91 KAT8 PRELID2 NF1 S100A11 ZNF624 MRPL34 PPRC1 ERCC2 FANCL CDH17 KANSL1L GABPB2 ALLC WDR25 GBP3 RBCK1 SNAPIN CDKAL1 DOK4 GRAMD2B ALDH1L1 FZD5 ABLIM2 MRPS15 PCLAF AP3B1 PRDM1 MFAP1 FAABTP MRPL53 FAT1 ZNF701 SCARB2 WWTR1 MRGPRX1 TRMT10B HNRNPF HECTD1 TRPS1 CUL2 NUP54 JUND CYC1 NECTIN1 DDRGK1 HINT1 HJURP ATIC DONSON SMURF2 MOCS2 LAMC1 ATPAF2 COQ10A RPAIN BTAF1 IRAK2 FAM50A VRK2 NPNT XPO4 SPAAR SDC1 SAP130 KLF4 NICOL1 YJU2B NAE1 SKAP2 ZNF689 GK LEO1 OR6J1 NDUFS2 ITGA1 TMEM60 MAP7D1 GABPB1 SLC38A10 SF3B1 GATAD2B SERTAD1 PSMC3 MMP7 CD68 GATA6 CLIP4 ALKBH8 DOCK5 GMCL1 SPMIP3 ATRX TPX2 AKAP13 SDHA MKI67 CCDC174 UGCG TRIOBP DHX15 SEPSECS ECHDC1 PSMA3 SAT1 UBL3 FHL2 GABARAP POLA2 TICRR C2CD5 SLC34A1 KTN1 STK24 GET4 MEA1 NMD3 SLC22A2 NCKAP1 TRAPPC2B SOCS1 SC5D SIPA1L1 POFUT4 NDUFB3 RANGAP1 ZBTB2 SMOX PDE4D PIGS CCP110 IRAK4 PTGIS RBX1 GPIHBP1 NR1D1 COTL1 USP28 MLH1 ASPM RAC2 TMIGD1 SLC25A19 VCAN UBC TLE2 KDM6B POU6F1 PHF3 RPL26L1 RPL7L1 TTF2 AP1S1 FASTKD2 NAA15 CDKN2C TRIM33 SNX13 N4BP2L2 RPL35 FOXC1 GRIA3 TMEM50A LHFPL7 TMEM205 CIAPIN1 KRT8 PFDN1 TGOLN2 ACBD6 IL15 GAPDH METTL5 IGFL1 CARD8 AGO2 ANKRD17 ZNF875 RPS9 OCIAD2 YTHDF2 RUVBL1 MRPL44 DLD NBPF8 DNAJC15 LRRC4C SZRD1 UBE2K RAVER1 ZSCAN31 GPATCH8 MEAF6 ZNF20 SRSF1 BOLA1 NCOR2 ARHGEF9 WDCP NGDN CCNC TMEM176B AAAS ZNF688 H2AX CYRIB ADGRE5 SYPL1 RPS6KA5 FSAF1 NUP214 EFHD2 AMOTL1 TMEM11 CUTC OSBP2 TBC1D25 TCP1 STX16 CYB5R4 VWF SPDL1 SMG1 BROX KRABD4 UBE2V1 COX4I1 RFC4 TPP1 IFIT2 USP32 ZNF692 PSMD7 DAND5 PEX10 TMEM161B ORC5 ZNF2 LMNB1 ZNF608 DCAF8 IRS1 WASHC3 PRELID3B AFF4 VMA21 TMEM209 ATF7IP SH3BP1 PCF11 MTNR1B STARD8 TRMT11 ZNF567 MSL2 EYA3 HGH1 MTAP MAT2B TRIM13 CHCHD2 PHETA1 LATS1 SYCE1L CACNA1H TMEM116 EPC2 KBTBD4 BCAR3 KCTD20 PLA2G4C STX17 MRPL42 ZFAND6 VBP1 IFNGR2 ZNF200 RAD51B LRIG3 INTS14 ZNF513 VPS13C MBP TNFAIP8 GEMIN7 TNFRSF1A MAP4K4 SAE1 STK38L TUBA1C ANKRD52 TTPAL FANCG GMNN HNRNPH3 TUBA1B BAG3 HPS4 CTNNA3 TBC1D8B PKMYT1 DENND10 EED DDX60 SAAL1 CREBL2 ZBED8 FRYL DIAPH3 CAMK2D AHDC1 MND1 SLC2A1 TBC1D22A SBK1 MAP1LC3B CIRBP HAUS8 HMGXB3 TIGD3 SCARB1 TXNL1 YWHAZ HPCAL1 BRD10 PHC3 SNRPB AP2S1 MDH2 MTA2 GHSR SUPT20H PEX19 PPP2R1B MKKS MCF2L2 USP22 ZNF441 BCL7A PPP1R12A SGMS1 CCDC57 LRCH1 CAST MRPL48 ETF1 DPYSL4 ROCK1 HOXA1 CHMP2B CDKL4 POLD4 ZNF275 MLH3 STAT6 ARPC4 PLAAT4 PARP2 VCL TNFSF9 CIZ1 CASP7 TMEM256 GNAI2 ZWINT POLE2 SLC3A2 MEIG1 TIMM44 SLC26A2 SLC26A1 SKI TMEM39B SOX18 ARID2 PSMD1 BUB3 IL12RB1 MDFIC ATP13A3 TIPARP ARF5 EREG GALE DST ZNF317 PIM1 ZFP62 CDKN1A ZFYVE27 MSH2 EVC FMR1 RPS6KA3 DMXL2 DCPH1 ECE1 KIF18B CDC42EP5 PRDM2 NIP7 GEM SMPD4 ZNF24 ELK3 FNDC3B ATP5F1E PDIK1L ZNF222 INPP5D B3GAT3 PMS2 SYT5 PRR7 ELOVL5 SEC24C FBLIM1 PRPF38A CMC2 WDR62 ITPRID2 CWC22 MANEA COX8A ZNF655 ASAH2B CFAP91 ZNF548 PEX2 IFIT5 PCGF1 FAR2 CMIP UBASH3B ABCB7 USP54 TNPO2 AMMECR1 RADX CRCP ZBTB20 RIPK1 ATP5F1A DEAF1 LASP1 PEDS1 GULP1 STAT3 UCK2 PER1 FAM204A NFKBIE FLAD1 VPS51 HBS1L MCM7 GNPDA1 TOR1AIP2 QRICH1 PHF6 FAM111A PRAG1 SPAG7 LSM4 DNAJB5 WDFY3 CR2 CD151 CUBN DUSP12 VAMP4 SEC24A KDELR1 DNMT1 TNS2 ANGPTL2 MRPL39 DOK1 PARK7 FZD4 TRIM7 PSMD14 HIKESHI CRYBG1 NFAT5 EHD2 GOT1 TRAPPC5 YWHAG BFSP1 ALKBH6 WDR83 MTMR2 TIMM8A APRT CASKIN2 NPIPB8 CTSB IGSF6 ZNF791 ATXN2L FOXK1 DMTF1 INTS1 NOP10 SLC16A13 ZNF292 SHOC1 FAM8A1 WBP11 CGAS G0S2 TACC1 DCAF15 RNF168 NSMCE1 CMC1 FHL3 FOXK2 ERCC1 CIAO3 MRPS21 SLC25A36 PSMD12 COMMD4 KIAA1671 DCBLD2 IP6K2 ITM2C AGAP3 SOWAHB RAI1 CDCA4 TMEM216 DBX1 AGRN MCM3 KIAA1217 NPM1 MRRF ZNF280D USE1 SBNO2 CDK1 SRSF7 ADORA3 CYB5R1 MLF2 LRR1 EMSY ELF2 EFNB3 PBK PLD6 CWC15 ACYP1 PET100 ELP4 ATXN7L1 CCNA2 ZNF507 GUCA1B SLC7A11 JAGN1 GINS3 GRIN2D ABHD17A THUMPD3 CCDC83 THUMPD1 PHC2 MATR3 PDLIM5 CHD9 GANAB SNRNP35 SATB2 BICRA TBC1D31 NFYC DBNDD1 LRRC17 NPAS2 ZNF182 USH1C MAGT1 ZCCHC4 PVR TTC23 NAB1 HMGCS1 IFNAR1 SEMA4A CASP10 EEF1AKMT2 CREG2 NAP1L1 TMEM230 TMA16 SEPHS1 PPIG DPF2 OGDHL RPL15 PSME3IP1 NEK6 MAPKAP1 HNRNPM CNDP2 SF3B4 ARID4B GNA11 KIF5B ACVR1B KIF2C RFC2 RPS25 DNAJC13 GLIPR1 SARDH NOL12 MARCHF2 SMIM14 FGD5 PAQR6 PIN4 NUDT22 DDX39A SNRPD3 TRIM6 DDX47 NOL10 SNRPD1 GNAS POLD3 KIF20B ABHD4 LSM5 ZNF12 KIAA0930 FLVCR1 RIF1 BRIX1 ZNF160 GOSR1 ZNF669 RGS14 RMND5A SFN ISY1-RAB43 AMN1 KIF14 SENP7 PRDX3 PTDSS2 NFATC2 YWHAQ NDUFS7 FLNB HNRNPA2B1 GOLM2 RB1CC1 MRPS31 C5orf34 TIMM13 DOCK6 BICD1 NID1 SH2D6 CCDC8 MAZ SOX15 MOSPD2 SLC29A1 YEATS4 CIB1 KIF3C ICAM2 TXNIP SLX4IP VDR ZNF333 PPP4R2 RPS15 ZNF83 MARCHF7 CASP8 TATDN3 RBM12B TMLHE COX10 KMT2A MED26 EEF1AKMT1 CAV2 MIS18BP1 MCL1 ZNF747 SMAD3 CDKN3 MLST8 RBBP7 TMEM140 NPTN ZNF646 SYNGR4 BRCA2 LIN9 BLM TSR2 PIMREG HMGN2 NDUFB8 CNBP GLIS2 RASSF10 NDUFA1 GOLGA4 SACK1G PNO1 TMBIM6 PLEKHN1 TFAM NUDT1 TRIP12 ITPKB PSME2 PRPF38B MAP1LC3B2 RNASET2 GSTO1 RRP12 PTGES3 NHLRC2 RGS2 TMEM128 ANP32B TXNL4B METTL8 NACC2 MYO6 TOR1AIP1 LAT2 CDK18 RUVBL2 ZFP3 NPY MYO18A SOX9 ABCA13 SMIM8 DDX1 SHISA5 EBP TAF13 STEAP1 TTC39B SLC35E1 ITGA4 MED13L GCNT2 UBE2W SARNP LRP5 PRODH2 FAM217A ENO1 PIR PSRC1 IL1B LIAS KMT5A TTLL4 SLC9A1 NUP107 ERGIC2 NBAS WSB2 ANKRD46 ENOSF1 GPRIN1 SPPL2A RPE PARP3 MELK ATP6V0E1 PA2G4 ZMYM5 CDKN2A RHBDF2 UHRF2 PPA2 SERPINH1 POLQ H1-4 PRIM1 VPS72 BCORL1 CCNF MOGAT1 STAG2 NCS1 TNFRSF10D ARL14 ARRDC2 LRTM2 DHX58 CHMP4A PDP1 MRPS10 RBM33 CASC3 CDK6 CACYBP GPCPD1 FANCI FAM111B PTPRJ PDE7A RGS9 TMUB2 SACK1C CDC5L DEPDC1B CPT1A MUL1 BATF BABAM1 H2AP BUD13 H1-0 RPS19BP1 ATN1 FCSK IRF9 B3GALNT2 TMEM135 HMGB2 APOO TCEAL3 UBE2L3 SUPT6H TMEM14B C4orf51 FAM3A TMEM250 TMEM120A SH3PXD2A GIT2 CRACD MRPL55 EMG1 HHLA1 ZNF557 MROH1 ESCO2 SUN1 FMNL2 GLRX3 CYP46A1 AP3S2 ATP6V1H TBK1 ADAM9 PGGT1B DCLRE1C MXD3 SP140L UQCC2 TNK2 SP100 TCEAL4 EXO1 NPM3 NAA60 MAPK8IP3 APP TPI1 MKLN1 MASTL MMP14 ARL6IP4 MAD2L1 BRPF3 TEN1 ZDHHC18 EIF4G2 NHSL3 GPR18 BLTP3B PNN WRAP53 DNAJC21 EEF2K MRPL50 TNKS NAT10 NMI PLPBP DERA GTF2H1 CPPED1 PHACTR4 PRKD3 GUSB TCF7L2 HSP90AB1 RHEBL1 PBDC1 EAF1 PABIR2 MRPS2 ELK4 PLCG2 NAGK SF3B3 NPAS1 ZNF142 MECP2 SUZ12 ZNF700 POLR2M APBB2 PFDN2 LIN52 NUDT13 MSANTD4 ZKSCAN5 MFN2 DRC4 URGCP-MRPS24 APOC1 E2F3 ERAP2 ABCB9 SRP72 TECTB YAP1 FANCD2OS ZC3H4 SEPTIN9 PLSCR1 WDR24 MAP3K20 PRDX2 KCNK7 GATAD2A MIEF1 SPATA4 MRPL10 POM121 UTP11 DNAJC22 CSNK2A1 THAP4 TRIM28 SLC19A1 EIF3L EFEMP2 SMC1A CTCF NUDT9 H2BC11 ZBTB4 MLC1 PSMB4 PAK1 VPS37B FANCA DPM2 SMIM24 FTL HIVEP2 SPC24 PI4KB HSD17B11 TRAP1 TTC39A SRP68 GNE SPATA2L PRKAG1 BCL2L11 DAB2 SRRT RPN1 CBX5 ZDHHC13 IFT25 LRCH3 CLPTM1 DCUN1D1 ALDH16A1 SACK1B MIGA1 LIMS1 SHB NUCKS1 NMT1 SGK2 DDA1 ZSCAN12 ZNF750 PIP4K2C ELOB EIF1B SRSF3 CCNL2 ZBTB43 KCNF1 ZNF622 NUP58 BORCS6 ETAA1 RIN2 VMP1 FIS1 ZNF770 CD63 EGLN1 PADI1 NFKBIA HSCB TM2D1 TNPO1 REXO5 UBXN1 IL15RA CAB39 MEGF8 H3C7 IRGC SIPA1L3 FKBP8 FOXN2 ZCCHC3 PDE1C NBPF20 MNAT1 GTPBP1 SERBP1 PDS5A ZNF680 LEMD3 PFKFB3 ETS1 DGLUCY GNA13 CDC42SE1 NEMP1 SFXN3 SUSD1 TOMM40L SLFN13 CD164 PROCR ATXN7L2 ACTG1 C11orf58 H1-10 ATR INIP PAIP2 CPSF7 DHRS7B TP53INP2 COX6B1 PLK4 SH2B1 CLK3 TMCC1 RAD54L PATL1 H2AC16 MYO7A ADAR IKZF4 CLASRP PLEKHM2 ANKHD1 CPNE7 POLR1B RPTOR TANK CRELD2 KCNK5 GINS1 CHCHD5 TNFRSF10B SLC66A3 ATAD5 MMS22L PPP2R3A SPRYD4 NFKBIZ ACY3 PXDC1 NCAPH EIF4A1 RNF213 TMEM141 PPM1F IDI1 CNPY3 PRR12 PNKP FOXL1 NUP62 ITIH6 SLC49A3 HIRIP3 PLEKHG3 MYPN IRF7 TRAPPC9 PLRG1 RREB1 MAP4K5 RAP1GAP BIN1 NPAT NOCT EDC3 H1-2 RPS4X NLRC5 TMPO ZNF638 NUDCD3 FADS1 TMEM258 GMPS ZFYVE16 PRSS21 OFD1 MED13 EGFR ZNF185 NET1 MALL ZC3H13 PIP4P2 RBPJ CBFA2T3 KBTBD12 AIP ZSCAN26 BIRC5 XPO7 VPS25 PTTG1 NEIL3 TIAL1 SMIM13 OGFOD2 RDX TM4SF18 DDX55 MAPK3 ZSCAN21 ZNF197 ZBTB44 KCNMB4 SYNE2 CLK1 PTOV1 CBY3 ASF1A EXT1 KRT36 PAK6 PRR13 PLAU RPS6KA4 GLOD5 LHFPL2 PPID BBX TNFRSF12A OBI1 OAZ2 SHCBP1 BCAT2 LCLAT1 FSCN1 SPATA20 ENTPD7 NAPEPLD SHKBP1 TIPIN CNTROB UBAP1 MTHFD2L GTPBP2 GALNT15 PSMC2 ZNF101 RAB10 ADRM1 ZNF410 SNX33 CEP350 XRN1 COPS3 DDAH1 CDH24 TIRAP EMC2 SPRY2 MAP3K7CL GBE1 PCSK5 OSBPL3 PCIF1 RERE ERBB2 HSF1 SETD5 COASY PABPN1 DDX10 APOL1 CAP1 CNPPD1 TPD52L2 COX6C TSLIG3B PGBD4 IKBKG PSMG3 USP3 GMPR2 SP9 SELENOO TACO1 LAMC2 HSPB9 ASL PLB1 ATAD3A B3GNT5 UBB PSMB2 HNRNPU H2BC17 ZNF511 ZNF594 PSMA5 TENT2 BMP2K SF1 TMEM167B CPEB2 ZNF484 ABCC2 KRR1 HNRNPAB RBL1 PPP1R16A P2RY2 ABCC3 OXA1L ECPAS ZBTB14 IL11RA BCL2L13 NEDD4 BCL2L2 PLXNA2 ZNF7 PKP1 SH3GL1 MTRF1L SFPQ WDR45 AUNIP C19orf84 CDCP1 ABHD14B SMC4 APOL2 ATP5PD RPLP1 TMCO6 DHRS1 RUNX1 PLA2G6 TPBGL PCSK1 TAPBPL KCMF1 FCHO1 ZNF251 CARS1 MRPS9 DENND6B ZBTB17 TP53BP1 AKR1C1 ARHGAP12 MTHFD1L STIL UBE2R2 RAB5C LUZP1 LTBR MACF1 BAG2 RBM34 MFSD11 CBLC TUBGCP3 LDHC TASP1 AAGAB SPIN2B INAFM1 RPS6KB2 ITPA PNMA1 DAP BACH1 PRPF19 DDB2 RPGRIP1 ATF4 C2orf42 MED9 CAPN2 ZC3H7A NIPBL ANAPC13 UBXN4 UBE2T TUBB4A TXN2 PSME1 AEN MORN3 CIP2A IDH3B TTC31 CMPK1 PUM1 PROSER1 STX6 BLOC1S1 RFFL HMGXB4 CORO1C RNF44 ZNF343 MTPN DEPTOR C3orf52 HNRNPR METTL27 GATD1 HDGF SERPINE2 ST3GAL2 ZNF28 USF1 MPC2 CDK4 AKAP12 VPS13B ITCH ZNF267 TIMP2 GCLC ALOXE3 RPL23 EIF5A FAF2 CLDN14 SHH UCHL5 TWF2 RASGRF1 METTL14 XYLT1 TBC1D15 NES HMGA1 ALG11 NAMPT HMGCR PIP4K2A UBR2 ATXN10 BLZF1 GGN NAA16 SLC35F6 CCT8 RPP25 AP1G2 MAP3K11 TRMT10C GPATCH2L DEDD2 PARP14 DNAH17 TRIM56 ZBED8L DOHH UBAC1 IGF2BP2 MEGF9 PTPRO TMEM265 PHIP ZNF611 CDC23 SRF CDC25A SEC23IP TBC1D14 AVEN IGFN1 C1orf21 PCNP USP40 RNASEL UBE2H TIMELESS CHIC1 ARHGAP18 CARNS1 PSMA4 TIMM23 RCOR1 ZNF845 GGA2 CCNB3 SNORC ZNF668 ZNF26 STPG2 SORL1 CABCOCO1 UQCRC1 ATP5MJ SERPINB9 ZNF207 ZNF184 PYCR2 DAAM1 PPP1CA NUFIP2 TOX4 ZBTB34 ARFGAP2 KCTD3 DNAJC8 ZNF286A DHX36 EIF4H CKAP2L MBIP MRI1 LTBP2 RBM26 PEX5L GDA SRSF4 GNAI3 TMEM208 PURG TNFRSF21 BRSK2 UBXN7 PCOLCE2 ARCN1 ZNF543 EEIG1 MRPL51 TATDN1 DPM3 SCCPDH RAB5IF PRICKLE3 ZNF587 CHD1L ZFYVE26 CLMP SNX15 DCUN1D4 PEX12 TNFAIP3 ZFP14 PRXL2C RASA4B VEGFA GTF3C6 RBM47 ARHGEF12 TRAPPC6B EGLN2 LMBRD2 BCAR1 HSD11B1 S1PR2 ACOT7 PPHLN1 SEMA6B PSMD11 VEZT CNIH3 FAM24B TM7SF3 ARMCX4 METTL21A ZNF77 NONO RASA3 SF3A3 TOPBP1 MKNK2 MN1 ZNF277 CEP295 S100A10 TMEM167A CNOT6 CHMP4C FBXO28 MYBL2 MAGED2 HMG20B ANGPTL1 CCDC32 HPN AK2 CLK4 BTN3A2 ASXL2 NDUFB4 ATAD1 COPS7B CLDN7 TRIM4 DTL NOC2L ZBTB38 APOLD1 HAT1 IGFBP4 SLC38A2 ZSWIM3 MED18 C2CD2 EEPD1 CDCA8 AP2A2 ZCCHC10 SP6 PDF PNPLA2 MTX2 ATXN7L3 EXOSC9 C11orf91 ZNF431 HMGN4 PPP2R5E KPNB1 RNF6 E2F7 PCYT1A ITGAV CHLSN MKS1 HASPIN KLF5 CHPF2 FGF21 AKAP10 ALDOA LARP4B TCIRG1 RCL1 EML4 ZNF564 DCAF12 RNF216 HNRNPUL1 QSER1 GGCX GOLPH3 ZNF205 MTMR11 SLC25A44 RNF10 CTAGE1 CD59 DHRS9 SUPT16H EXOC7 DIDO1 ANAPC10 SRSF11 RBM4 TIAM1 RANBP9 PAQR4 LACTBL1 H3-3B RPUSD1 CEP126 NABP1 CHEK1 ARF4 METAP2 PSMB10 NDFIP1 EPHB4 ERVK3-1 RC3H2 BAX NHS RTTN TYK2 ZNF48 SPACDR JMJD1C HIBCH CCNH TBC1D22B CDC14B ALDH1L2 ALG8 SP2 SCAF4 FHOD1 FAM187A COPS2 TAX1BP1 CNOT1 ZFP36L1 XPO6 UFL1 SNRNP27 DDX5 HELLS MRFAP1 SYMPK HIPK2 PLAUR GNPDA2 ANP32A WDR74 PCYOX1 NADK SHF CLPX CHMP4B SPRED2 C17orf58 CEP192 GAS2L3 SNRPG TXNDC2 RMDN3 SUMO1 EIF4G3 LLPH TSC22D1 AP5M1 FAM120AOS KCTD13 WDR33 UBE2D2 ZNF766 AMHR2 ZNF16 HERC5 MYH9 TRIB1 PHLDA1 NSMCE2 CPSF6 HSPA8 POLA1 EPG5 MAGI3 PPP1R15A RALGAPA1 ZNF226 EAPP FASTK MADD VPS26C SBK2 DNAJB1 UBE2Z NPR2 RRM1 OMA1 GRB7 FAF1 USF2 PTER AHCY SIX5 NDUFB6 RMC1 H2AC15 ZSWIM9 PSMC3IP RPS8 EIF4A2 PTBP1 MAP2K2 DENND5A STXBP2 MAP3K14 GPX4 COPS7A IPO9 LONP1 RRM2 SETX UQCRH TRUB2 POLD1 AKAP3 BRCA1 TOMM5 HNRNPC ZNF709 ZNF789 FIRRM CAMK2N2 FAM124B CREBZF LMOD3 COMT ZNF232 CHD3 NDUFAF3 MDM4 NEO1 RAB31 ANKFY1 TMEM248 MIA2 PRKD2 STX3 OGA NNT RBMX MTREX COQ8A VAT1 ACVR1 KLHL22 NUSAP1 SERINC3 MSLN C14orf119 VCPIP1 VPS29 TRA2B GSTO2 DCP2 MBD5 BRIP1 RBM4B ACIN1 PSMD3 MOK SSH2 SLC19A2 GMEB1 PSMB7 CCNL1 ANXA4 GON4L ADGRG6 TMEM106B GLIS3 PTPRR KIFAP3 KMO NAPB BICDL1 PLIN3 CASP8AP2 NTPCR KIF2A EP400 MRPL27 SWI5 CRB3 RFWD3 HLA-C LCN15 TKT IRF2 ZNF280C ZNF696 SPSB1 INCENP PIGV NECAP2 TRIM65 RWDD2B TIFA BSDC1 SFXN1 E2F6 KDM1A ZNF562 CPSF2 LTBP1 DTX3L CTNND1 WAPL ZFAND2B CYSTM1 NDUFV1 STK4 GMEB2 MSL1 H2AC20 H4C5 CELF1 CAPZA2 FIP1L1 NBPF11 RHNO1 KEAP1 FAM221A KIF4A KCNK17 NKAP GTF2H5 CXCL2 BMF BCL2L1 SCAF8 CHMP1B HSDL2 HAUS1 PRSS22 LTN1 ACP1 TCN2 RICTOR RBM10 ZMAT2 H2AZ1 CLINT1 RAD23A NUP43 BTC PAN3 ZMIZ2 STX1A NAV2 KDM4C MXRA8 ZNF469 STX5 FDPS DAZAP1 CENPM TUBA3E FANCD2 NR2C1 THEM4 INO80D TASOR2 HEXIM2 SLC35A1 ZBTB6 SLC9D1 PTPMT1 PISD PELI1 HELZ2 HOMEZ XRCC6 RBM22 TET2 CENPV HMGCL SPTLC1 CDC7 AZIN1 ALDH4A1 RCCD1 GMDS DNAJB6 CALCOCO2 PSMD8 MAEA ERV3-1 CNOT6L MED28 MSANTD3 KIAA1143 TOP3B OXSM ALDH1A1 CCDC88C KCTD7 EEF2 JPH1 PICK1 TASOR RTP4 TAF7 CHRAC1 GPR19 DCTN2 GPBP1 GMIP BAIAP2L2 FTH1 NCAPG2 NUP155 NPLOC4 LMNA CDK11A KANK2 CC2D1B AURKB DNTTIP2 SKA2 LBR SLC1A5 SFT2D3 WDR1 ARHGAP4 TMEM109 BLOC1S2 SRP9 AP1S3 FRMD4B PTGR3 DAPK3 TOMM6 MSH3 RCAN1 RASSF6 TRIM21 HSD3B7 PFKM ATXN1 RPA2 RACGAP1 NR5A1 PPP5C BRSK1 H1-3 GNA12 CDC42BPG COX17 FEM1C CNOT2 HFE CCDC91 BMP1 CSNK1D TRIM8 TNFRSF10A UPP1 CHURC1-FNTB CCDC68 PSMD4 MARK2 HNRNPK EIF2B5 ATOSB TAF1 GLUD1 TULP4 ZNF778 COPZ1 LRRC23 PCDH7 IL32 WSB1 AMN ZNF615 SMARCA2 APH1A SDE2 DSE ITGAM LEMD2 MRPL12 THOC1 TMEM267 STK40 COQ5 CSTF3 ERCC6L CTTNBP2NL PPP1R14A CELF3 EMP3 STAT2 SART1 USP43 ACAD9 CDT1 CCDC22 RAB3D ZNF703 STARD5 GRINA LDAH TOP1 RAF1 PRKAA1 ICE2 ZNF580 ARL14EP HNRNPD RABGGTB CCRL2 LAD1 FAM110C UPRT GFUS ZC3H11A DNA2 ARID3B ORAI1 TYW1 HSPA14 PSPC1 TANGO6 LIPC APOBEC3B NQO2 FAHD2A TNFRSF19 RAD54L2 SLC25A14 ARL13A PRR14 RPAP1 H2AZ2 TMEM9B CENPW PTBP2 ACCS ACTL6A PSME3 PRDM8 PTK2B UBTF POLR2K SLC22A11 DCT SSRP1 SETDB1 BUB1B RARA SLC66A1 PSMC1 TGFBR2 PTPRF GRK2 ZNF551 TBC1D2 BRD4 C1orf52 PRCC PUM2 NFIC SPOP ZNF678 PIK3C3 MAPRE1 SPATS2 ARSJ CABLES1 EZH2 SCO1 DNAJA1 SART3 ZNF714 QNG1 MUTYH DCK VCF2 HIVEP3 E2F2 TMEM80 ZCCHC8 VRK3 SLF2 JMJD6 ADRA1D RABGAP1 LGALS3BP TEX46 TOP2A HAUS2 ILF2 CDR2L KATNA1 PRPSAP1 LRRC8A ZMYM2 ZP3 TMEM126B CUEDC2 ISCA2 APTX GDPD3 SRC CIT CRYL1 NRIP1 TIA1 RPL23A GORAB MED10 TWF1 MIER2 BSCL2 ARHGEF2 PSMA1 RAB3GAP2 COIL CDC25C METTL2B ZFAND1 ABCF3 ZNF768 FLRT1 HOXB1 TACC2 OCIAD1 CNOT4 KCTD17 RPS26 CTNNAL1 TSSC4

Column: 41467_2025_66007_MOESM13_ESM.xlsx-Sheet1-Moffitt_Basal_like
Genes (167): SPRR2D PTHLH KRT17 TRIM6 MMP13 FGFBP1 KRT15 TPBG LY6D TACSTD2 DCBLD2 IVL CLMB BEAN1 SACK1A IRF6 DMKN WNT10A SERPINB4 SPRR3 CAV2 ZBED2 IFI44 DUSP10 CDH3 FZD6 RPL39L LPCAT2 CST6 KRT6A CAPS IL20RB SH3TC2 BUD31 HES2 RHCG TMPRSS11E ITGA2 S100A7 KRT16 SCRN1 ULBP2 PHLDA1 GJB5 CD163L1 HOXC9 PODXL MUC16 KRT6B FOXC1 FAM25C KRT14 DUSP5 ANXA1 WFDC2 VSTM2L SLC16A3 MMP10 SYCE3 MELTF GNB5 GJB6 TAF1A PPP1R14C KRT5 ATP8B3 TNFRSF6B E2F7 DAAM1 KLRC2 KRT13 AMIGO2 WNT7A RHOV CD109 ST3GAL4 ADM ZNF185 ZNF365 CATSPER1 ARL4D DSG3 SEMA3A COL17A1 LEMD1 SCEL CHST6 CALB2 DHRS9 TAF1D DDIT4 CTSV HCAR1 ARL6IP6 ITGA3 SERPINB3 COL7A1 TSPAN6 PHACTR3 NECTIN1 RGS20 ADORA2B CAPNS2 DEFB103A EGFR NTAQ1 PROSER2 SPRR1B CLDND1 NTF4 PERP PPP1R13L ERO1A SVOPL LYPD3 FAM3C LAMC2 SLC2A1 LYLDT1 COX6B2 OSER1 PMEPA1 IL18 KLK8 IL1A MILR1 KLF7 PMAIP1 ASCC1 TGM2 PTGES GPR87 IGF2BP3 RHOD PLAG1 BMAL2 SNCG CELSR1 DYNLT2B RAB38 EREG MLF1 VGLL1 AREG BCAR3 AHNAK2 DSC3 P2RY2 ARHGAP23 TGFB2 SNAI2 CDKN2A COXFA4L3 KRT7 DKK1 TNS4 ADAM8 ANXA8L1 KRT4 KLHDC7B RNF2 TP63 SERPINB5 HMGA2 S100A2 KRT6C LETM2

Column: 41467_2025_66007_MOESM13_ESM.xlsx-Sheet1-Moffitt_Classical
Genes (224): TFF1 LYZ CTSE NKX6-2 GJB1 MYRFL CMBL HPDL VSIG1 KCNK5 FUT2 CAPN8 VILL TSPAN8 AGR3 PKDCC LGALS9C F5 AKR7A3 GCNT3 TJP3 CEACAM7 PRR15 PIGR SULT1C2 GDA SEMA3B GPR35 SLC12A2 REG4 LRRC31 ANXA10 TMEM54 TRIM2 TMEM98 SLC6A20 CYP4F12 CYSTM1 SMPD3 TNFRSF11A MUC1 PLEKHS1 HHLA2 MISP CES2 TMPRSS4 SHROOM3 HSD11B2 SMCO4 IYD SLC45A3 CAPN9 IFT172 TSPAN3 PAQR8 CGREF1 CDHR2 TESC FAM3D EPPK1 KCNQ1 DDAH1 LGALS4 GPR160 ALDH2 FMO5 PGC POF1B ACSL5 CEACAM6 SLC67A1 DMBT1 SGPP2 MUC17 ITPKA SLC41A2 MUC13 VIL1 TOX3 PRR15L FCGRT SACK1E LRRC75A HNF1A DUOX2 CD24 SI KCNE3 GSDMB TMPRSS2 DNAJC22 CEACAM5 HNF4A HPGD DQX1 TMEM45B GPA33 ONECUT2 CKMT1A ANXA13 BCL2L14 NR1I2 FOXA3 CDR2L CLDN23 ARL14 CYP2S1 PROM1 LMO4 RNF128 ANXA4 RFLNA GAL3ST1 CDHR5 SLC44A4 DDC ERN2 SLC40A1 CA9 BTNL8 NXF3 CYP2C18 C11orf86 MYO7B TFF3 SH3BGRL2 NPC1L1 STARD10 GATA6 CDX1 RDH5 APOBEC1 AXDND1 USH1C CALML4 PTPRH SLC1A1 SHH CCK XK BAIAP2L2 PGCKA1 PLS1 FUT3 MEP1A GPX2 GMDS ABCC3 TMEM125 BTNL3 TFF2 KBTBD11 NOSTRIN TMC5 HSD17B2 PPP1R1B PPP1R14D SIPA1L2 MGLL PPFIBP2 ATP2C2 CDH17 CLRN3 MYO1A VNN1 FA2H IQGAP2 FOS SCIN CA2 ATP7B TM4SF20 SLC7A7 CYP3A5 SOWAHA BAMBI MSMB CYP3A7 SULT1B1 ADGRG7 DOK4 MS4A8 SEMA4G ST6GALNAC1 VSIG2 TST TRNP1 MARCKSL1 PRXL2B KRT20 SPDEF PDZK1IP1 HEPH GUCY2C GALNT4 TAC3 TM4SF5 CYP3A4 AHCYL2 BCAS1 ATP1B1 SLC5A1 ELF3 NHERF4 SELENBP1 SPINK4 AKR1C3 CGN ATP10B FZD5 DEPTOR AKR1B10 CRACD FCGBP AGR2 MUCL3 PIP5K1B NPNT SLC26A9 PLA2G10 KBTBD12 TRIM15 RNASE4 MMP1

Column: 41467_2025_66007_MOESM13_ESM.xlsx-Sheet1-Bailey_Squamous
Genes (498): PDCD1LG2 FAM234B DMKN VSNL1 CENPW KANK4 KLRK1 AXL SLITRK6 WNT9A NABP1 DNER PXMP2 PLOD2 ADAMTSL1 SCEL TENM2 FCGR2A SLC2A3 CHST6 CKAP2L TNNI2 MAD2L2 GFPT2 NETO2 FST MME SPOCD1 CD209 KRT15 TMEM158 CD44 PADI3 DEPDC1 FOSB ACKR3 RAET1L LAMA1 APCDD1L DKK1 CNTNAP2 C5orf46 CHI3L1 TDO2 PLXNA1 CTHRC1 ADM UPP1 POSTN TYMS CLCA2 E2F7 KRT16 GPR68 PHLDB2 GPM6B GGH TBC1D2 G0S2 LY6K SP6 IGF2BP1 TREM1 ERRFI1 COL8A1 ADSS1 ALDH1A3 ERVMER34-1 FPR3 MMP2 CCN1 MAPK11 SLC7A5 TNFRSF6B COL4A6 PHACTR3 COL6A1 GXYLT2 ORM1 RAC2 DDX19B KIF23 PADI1 ADRB2 ARHGAP23 MCM2 KLC1 VGLL1 CLMP DENND2C PTGS2 ST6GALNAC2 FN1 CTRL TYMP SERPINB3 CDKN3 PLAU ANGPTL4 GPR87 TNC HERC5 ETNK2 FRMD6 LGALS7B ABCA12 NECTIN1 SLC38A5 FAP FOSL1 KLHDC7B A2ML1 EGF CDT1 CPXM1 AKR1C2 RAD54L HOMER1 FSCN1 FHOD3 KIF20A IL1B GPR176 CDC20 AIF1L HMGA2 UPK3B EIF4EBP1 REG1B SERPINB2 EREG NRP2 PTTG1 FOXM1 SLC16A3 CEBPB ACTG2 RHOV S100A9 TP63 AREG L1CAM MMP3 COL12A1 SLC2A9 PTGES MAMDC2 THBD RRAD EGFR EMP1 ARL4C NCAPH PPP2R2C CNTNAP3 FPR2 DSE GLIPR1 ROS1 TWIST1 INHBA PSAT1 CXCL12 IL2RA CENPH GREM1 HCAR2 GAPDH IDO1 S100A8 CFB HAPLN1 RAB38 IL20RB CCNB1 SERPINE1 ANLN GBP6 CP CCR1 NRIP3 MT1E HAS2 SPRR3 CEL MRC1 ITPRIP AMIGO2 TENT5B LYPD3 CYP24A1 DYSF ANXA8 SERPINB4 HAS3 TMEM132A MRPL30 MUC16 CXCL10 FANCB SIX4 PXDN CITED4 ANKRD1 COL3A1 TGM2 IGFBP6 KLK6 PARD6G CTSK TTK RARRES1 RAB23 EGFL6 KRT6B PTHLH GPR37 CDC45 CD86 GJB2 IRX3 SERPINA3 CD80 VASN PRSS23 KYNU CDK5R1 GSDMC CCN4 PAEP MCM10 IFI44L CILP MT2A DNAJB5 CDKN2A FGFBP1 SLC39A8 DSC3 BAG2 GJA1 CLCA4 LYVE1 DNAH11 KIF18A VGLL3 COL6A2 CDK6 CXCL9 RAB31 ORC1 ALPP RIMKLB SNAI2 S100A2 CSTA FZD6 KRT5 PTX3 PRR11 LIMS1 MAPK12 NUF2 COL5A3 TRPS1 MROH6 FNDC1 ADAM19 BNC2 MEFV ENO1 ELF5 SULF1 CBX2 PBK YBX3 IQCJ-SCHIP1 DUSP2 TK1 RPP40 SLC20A1 IFITM10 LOXL4 P4HA3 APLN UPK3BL1 ATAD2 CD274 SOSTDC1 STMN3 ZBED2 TIGIT PAPPA GJB5 NDRG1 KLHL4 DYNLT2B FAM20A FJX1 PYGL NOD2 ARL4D MT1X KLC3 ADA PTPN13 RDX JAG2 COL4A5 DLGAP5 ULBP2 ANXA8L1 HSPA6 DCUN1D5 SMN2 ARSI COL1A2 EMP3 MLLT11 SLC15A2 STC2 ST6GALNAC5 FABP5 PDGFRL CHST11 WNT7A KRT13 STC1 LRRC15 SEMA3D CRLF1 PRAME IL6 KRT17 HCAR3 LGALS1 TMPRSS11E GJB6 UBE2C FDXR STK17A IFIT1 SERPINB9 C1QTNF6 CLEC2B TFPI2 ISG15 ALPK2 SEMA3A TNS4 ADAMTS4 MMP13 ITGB3 RRAS2 WARS1 COL1A1 SAMD4A PRRX1 ANGPTL2 ARHGEF19 MICALL1 RND3 SIK1 WNT7B WDHD1 THBS2 PLTP GINS4 COL6A3 PRNP NT5E MMP9 ELFN2 ADAM12 PLK4 PLAG1 SLC37A2 COLEC12 MEDAG GINS2 SPRR1B HYCC1 LOX FIBIN LDLRAD3 KIF2C IFITM1 FAT2 HOMER3 CDH26 TPX2 FGF7 COL22A1 TGFB2 DDIT4 CRABP2 GNA15 CDH2 SLC16A10 CAV1 GAS1 ADK SLCO1B3 SMOC1 TRIP13 HJURP CXCL11 ADORA2B SYT12 ANXA1 CDCA4 WNT10A NLRP2 SGK1 BMP6 SELE KLK8 TGFBI ARHGEF4 ADAMTS16 BIRC5 CST6 AURKB LDHB NCCRP1 DCBLD2 BCAT1 TPD52L1 TNNT1 ATP8B3 PLEKHG5 DPT CTSV SNCG PPFIBP1 HK3 FOXJ1 KCNMB4 CDA CD109 BASP1 PKP1 A4GALT MRC2 CCNE1 DES LPAR1 GBP5 EVA1A PACSIN3 AQP9 EPYC CFAP20DC ITGA5 RSPO3 FAT3 COL7A1 KRT14 ABTB3 AIM2 TFAP2C KRT4 PAX9 HES2 IKBIP CCNB2 BCL11A THBS1 CLMB PMAIP1 COL5A2 SRPX2 SIGLEC1 PPFIA4 SPHK1 CXCL13 SACK1A COL11A1 MTBP RGS2 LOXL2 JPH2 KRT6A TUBB6 ICAM1 PI15 CCL2 ERMN MMD CERCAM LY6D TNFAIP6 BMAL2 NRG1 IL1A DSG3 DDIAS VEGFC

Column: 41467_2025_66007_MOESM13_ESM.xlsx-Sheet1-Bailey_Progenitor
Genes (497): APOB AOC1 PGCKA1 IL22RA1 FRZB PBLD RAB3C CHIT1 PLA2G10 B3GALT5 DUOXA2 GJB1 CFC1 RAPGEFL1 HNF4G NPDC1 GAD2 RGS6 CFTR REPS2 MUC13 SLC27A2 SLC26A9 CYP4F3 SHROOM3 TM4SF5 SEMA4G BEX1 LRRC19 HHIP ACKR4 SFRP5 NMUR2 CYP2S1 PPY CAPN6 SCN7A MOGAT2 CLCA1 SPIRE2 CCK PRR15 TRIM31 PRAP1 TESC USH1C GABRA2 FA2H ROBO2 TFF3 NRG3 NCMAP CAPN9 TRNP1 ALDOB PDX1 SLC44A4 ACER2 CRYL1 PLAC8 GPRIN2 ELF3 MS4A8 MYO1A AMBP SELENBP1 RNASE4 DNAJC22 GATA4 B3GNT7 PPP1R14D LRRC75A DCHS2 NXF3 SYT13 KCNK5 SERPINA6 SI ANG VSIG2 UGT2B15 FREM2 ONECUT3 DPEP1 TMEM178B DCDC2 KCNE3 UGT2B7 BMP4 LDHD MUC5AC SPINK4 SMIM24 HNF4A ATP7B NHERF4 MUC3A ATP2A3 KSR2 ABCC3 S100P SLC39A5 AGR2 FOXA2 CMBL FGFR4 SCGN PCSK2 VIL1 PDE11A SLC5A1 IGSF9B ANXA4 TMC5 TNFRSF11A PLS1 CGN CYP2C19 CALML4 GSTA1 FAM174B ACHE BCL2L14 KIAA0319 ITPKA CLDN23 CARD11 SGPP2 HGD BEND7 MUC17 SFTPA2 PLCE1 MYOM1 ERBB3 GPX2 REG4 SSTR1 SAMD5 GPT PKDCC PHGR1 ERICH5 UGT1A1 PARM1 REEP1 NEURL1 CHGB GALNT4 ANKS4B CYP2J2 KCNK10 SACK1E F2RL2 SLC9A3 PLLP MNX1 CEACAM7 MGAT3 IRX5 APOD TRIM15 HSD17B2 FREM1 DMBT1 ONECUT2 MTMR11 SCGB2A1 KLF2 CPLX2 SLC3A1 RBP4 ANKFN1 CENPV ERLN SLC6A19 C9orf152 PDZK1 AGR3 PTPRT C4BPB NEB TFF2 PTCH1 TMEM45B SLC4A4 CYP3A4 LYZ PIK3C2G LGALS4 CHGA ARSL OCLN SHH EDN3 RASSF6 NR3C2 TPD52 ERN2 DDC AKR1B10 CRB3 SLC38A11 HNF1B CKMT1A GPA33 DNAH2 ENTPD2 BCAS1 MSMB SH3BGRL2 ITLN1 VNN1 SULT1B1 SGK2 SYT4 UGT1A10 ATP10B MYO7B RAP1GAP VIP VIPR1 FUT2 ITIH2 ACY3 GDA CNKSR2 HHLA2 TTR AHCYL2 C1QTNF7 RNF186 CNNM1 GCKR HNF1A ENAM PLCH1 DEGS2 INS MRAP2 KCNJ3 PAQR8 PRDM16 TLDC2 TMPRSS3 PTPRH RNF39 DUOX2 SLC30A8 NPNT RETREG1 CYP2C18 SIM2 APOBEC1 SERPINA4 ODAM ALDH2 CLDN18 SLC28A2 NPC1L1 FUT3 COLGALT2 KIF12 KCNJ16 PIP5K1B VGF CXCL14 FMO5 GATA6 FAM177B EPB41L4B CHDH GRP HTR1D RNF183 TMEM150B NOX1 CA8 HPGD OTC PIWIL1 DQX1 OLFM4 ADRA2A SULT1C2 PIGR TFF1 GLP2R NR0B2 CKMT1B MUC1 PLEKHA6 ANXA10 ARFGEF3 PRR15L FUT6 COBL CHST4 BTNL9 TINAG CAPN8 CRACR2B ATP13A4 AKAP19 GIPC2 CDHR5 SLC7A4 MLPH CLRN3 COLEC11 SLC10A5 NEUROD1 DOK4 APOA4 CA13 PCDH20 MSLN A4GNT EPHA7 G6PC2 CACNA1D POU2AF3 DMTN ST8SIA3 VSIG1 FAM3B SPINK1 ABCA3 CADPS SCG3 AKR7A3 PSAPL1 PLEKHB1 CYP4F12 GUCY2C HYAL1 NPIPA5 SLAIN1 ZG16B B3GNT6 CCDC198 HEPACAM2 ONECUT1 TTC39A MYCN TMEM130 SLC1A1 FAM3D ZBTB7C SPDEF HABP2 SCTR SFTA2 SLC19A3 TMT1B CIDEC CDH17 A1CF F5 SLC26A3 ARHGAP6 THSD7B FFAR4 ANXA13 KCNH8 SST LEFTY1 HID1 CTSE BNIP5 FXYD2 FOXA3 TSPAN8 TJP3 MGAM2 MEP1A BTNL3 GCNT3 PGC CASR SEZ6L CRACD ABCC8 CAPN13 BLNK SLC6A20 LRRC66 BAAT DBNDD1 GC ADH6 SMPD3 GPD1 STXBP6 NOSTRIN FBP1 SYTL5 FHL5 TRIM54 BTNL8 HMGCS2 MUCL3 ARHGEF38 AMN GCG GP2 NR1I2 RNF128 KCNMB2 ST6GALNAC1 TM4SF20 MISP CDX2 TMPRSS2 EFNA2 GABRB3 GAL3ST1 RDH5 POU2F3 CEACAM5 CEACAM6 ZFPM1 SLC40A1 KBTBD12 IQGAP2 ASPHD2 SOWAHA BCO1 CAMSAP3 GJD2 PTPRN2 CYP3A5 TOX3 AZGP1 LRRC31 UNC5CL POF1B RGS7BP ANO5 HOXA13 SCIN TRPV6 GPR160 HSD11B2 PLCB4 PCSK1N ELAPOR1 PAPPA2 CDHR2 AQP5 GPBAR1 UGT2A3 COL9A1 CLDN2 TMEM38A MUC6 HKDC1 LGR5 C1orf115 C4BPA BAIAP2L2 CYP2C9 EPS8L3 HTR2B C2orf72 ADGRG7 MYRF MIA2 EPHA10 TMPRSS15 SLC9A2 KBTBD11 PLEKHS1 IHH CRISP3 TM4SF4 RPS6KA6 FER1L6 ASRGL1 ACE2 IYD CYSTM1 NPSR1 CST1 ADCYAP1 NMNAT2 FCGBP ENTPD8 SLC45A3 CAPN5 CCL15 RALGPS1 LMO3 BCL2L15 GPR35 PPP1R1B VILL

Column: 41467_2025_66007_MOESM13_ESM.xlsx-Sheet1-ChanSengYue_BasalA
Genes (429): ACKR3 FLG KRT17 ABTB3 C18orf54 NGFR AQP3 CDH26 ETNK2 MAPK11 GALNT18 SRGAP3 KRT6C GPR87 CD109 SLC31A2 POTEF KRT6A IL34 PHGDH CD207 ANKRD33B COL4A6 ADGRL3 STC2 ABCA4 KLHDC7B MTSS1 CYP24A1 FAM169A FGFBP1 KRT5 IL20RB TMEM156 SLC22A4 TMPRSS11E CHST2 SHROOM2 FGFR3 ANXA8 TRIM6-TRIM34 XDH PTHLH TG TGM1 CDH3 IRX3 CAPNS2 ITGA2B CYP27C1 WNT7B IQCJ-SCHIP1 PLEKHF1 G0S2 CHST7 SACK1A STOM KRT79 EGF B3GNT4 RAET1E COXFA4L2 LYNX1 RHCG SLC2A9 PGF LAG3 CRABP2 GNLY GJB2 KLK13 FYB1 CHI3L2 RFESD APOBEC3G SCPEP1 PHEX ANXA8L1 DSG3 NETO2 NKX3-1 EDARADD CCL22 C5AR2 MMP12 SERPINB3 CGB7 FAT2 ATP6V0A4 SAA2-SAA4 SDK2 SRPX2 XKRX A4GALT ULBP2 TENM2 HYCC1 NIPAL4 TREM1 FHOD3 SVOPL MPZL2 GPR155 TRIM6 MCTP1 AKR1C2 MMP13 PADI3 HS3ST3A1 SLC37A2 CYP4X1 ZNF750 PACSIN3 BPI ICAM5 ZIC5 SEMA5B TGFBI HSPB1 GJB6 CYP26B1 PTX3 GPNMB CLCA4 ALDH3B2 KCNJ2 RDX MED12L NXN GBP6 ZP3 DYNC1I1 S100A2 SHC4 KRT6B DMKN SMPX GGH NOD2 EVA1A PIK3R3 HACD1 ACVR1C PRODH FSTL4 ARSJ ADIRF SPRR1A KCNIP3 IL10 CACHD1 PYGL IL31RA PRKCQ CHST6 LCP1 PRSS27 FJX1 GSDMC SPOCK3 LY6D S100A9 TNC BAALC MUC21 HMGA2 RYR3 LY6K IL1B MAPK10 XG COL7A1 ADM FBXO15 DNAH11 TNNT3 CSTA RIMBP3 MROH2A MT1X ADARB1 STARD5 UPK3BL1 S100A8 ELF5 SLC16A14 TNFRSF18 MT2A CAMK1D FBXO39 EYA2 EPHB2 APOBEC3A FBXO17 ST6GALNAC2 CLEC2D OPRL1 SIX4 ABCA13 GPLD1 ST8SIA1 SCNN1G CERS4 SLCO1B3 TBX1 MCC HAP1 NT5M HROB DSC3 PTPRZ1 NTF4 A2ML1 ERVMER34-1 RAET1G DENND2C TNNT1 MAPK12 GCLM CD1A RHOV HS6ST1 CLEC5A IFITM10 CYP4B1 SLPI RNASE7 LPAR3 GSDME NUPR1 KRT4 ALDH1A3 LYPD3 PLA2G4E LDLRAD3 PLCH2 MMP10 SEMA3A GOLGA8M TMEM225B RIMBP3B SIGLEC12 TMEM132A TRIM73 FOXD1 DAPL1 ANKRD65 LRP2 SOX7 C12orf60 KRT13 ANKK1 TGM5 LOXL4 BCL11A HES2 GJB5 ADSS1 TRPM6 CHST15 P2RY2 SAA1 MME CAV1 BMPR1B CNTNAP2 CCDC190 IGSF10 SYT7 TLR2 NOX5 EMP1 KRT16 HAS3 ALOXE3 KCNG1 ZIC2 VWDE PAK6 FIGN TFAP2C RYR1 EME1 PSTPIP2 NRG1 KRT15 INKA2 ANGPTL4 MARK1 LPA PTPN13 CORO6 TMPRSS13 SLC10A6 AIM2 FST CBX2 SLC7A5 HSPB8 PALMD TIAM1 CNTNAP3 BASP1 SNCG PCDHGA1 TENT5B KLC3 SLITRK6 TUBB6 MAF TP63 SYNM FABP5 ARK2C SERPINB4 KRT14 TLR6 CPA4 CD163L1 KLHL13 LRFN1 FANCB HSF2BP SOX2 SMCO2 MAB21L3 SHOC1 ARHGAP23 KYNU IL27RA RAG1 GPR37 GRIP1 ADAM23 DNAH17 DNER CAPN14 CLEC2B ARL4D TMEM45A ADRB2 SLC1A3 UPK3B PLAU PARVB PTGES KLRC1 SEMA3F CNTNAP3B CP JPH2 ATP8B3 WNT5B P2RY6 SPRR1B TCF7L1 SLC39A8 KRT81 EREG SCML2 SAA2 FBXO27 PDCD1LG2 ABCA12 TP73 IL12RB2 CFAP58 AKR1C1 TMEM40 FAAP24 WNT9A PANX2 RAB38 HCAR2 SIX1 IL1A CD209 NDRG1 PPP2R2C CXCL6 SNAI2 GPR19 CTSV HCAR3 IBSP SCNN1B PROM2 PKP1 COL4A5 VAV3 KDM4D PLTP POTEE TPD52L1 GNAI1 PPP4R4 S100A3 FGF11 MAMDC2 PFN2 SNCAIP EYA1 MYO3B RNF217 TOX2 TAS2R46 SCHIP1 ADA LAMP3 TNIP3 ADORA2B ZNF385A DGCR6 KCNMB4 ADGRE2 KCNS3 FBXO48 PDZD2 PI3 RTL8B VSNL1 THBD FSCN1 NBPF26 GPR75-ASB3 CASTOR1 ANXA1 ESPN CSNK2A3

Column: 41467_2025_66007_MOESM13_ESM.xlsx-Sheet1-ChanSengYue_ClassicalA
Genes (321): UGT1A3 TMEM37 APOBEC1 BNIP5 ZNF69 PLCE1 TM4SF5 COLGALT2 B3GNT7 BATF HPGD BMP4 SLAMF6 SLC26A9 USH1C ZNF662 IL2RG ESYT3 KCNE3 TNNC1 PCSK5 CD24 UPK1B TRIM15 MYZAP GCKR LGALS4 SGK2 TCIM TMEM38A UGT1A4 PGC TESC TFF1 GDPD2 PIP5K1B MMEL1 CNNM1 LRRC31 ZDHHC2 MYEOV IYD CKMT2 ADAM28 UGT1A6 CAPN8 PLA2G10 MLPH ZNF488 UGT1A10 CLCN1 TRIM10 IL7 CEACAM18 FA2H GULP1 MUC1 STX19 UGT1A7 GSTM3 MMP28 TBX15 ANXA10 SELPLG FUT9 C2orf15 EIF4EBP3 ACER2 MUC3A UGT1A5 INSC CEMIP ARHGEF38 CYP2C9 CYP2S1 NPC1L1 ACKR4 AGMO SMPD3 RAB27B GOLM1 SLC40A1 PLA2G4A HAVCR1 KPNA7 MTMR8 CDHR2 VSIG1 CEACAM6 ST6GALNAC1 CA9 PLEKHH2 PLCH1 GIPC2 CYP3A5 XKR9 CREB3L1 FERMT3 CA2 PDE11A ASPHD2 CYP2C18 HNF1A SLC16A1 BANK1 AQP5 SPINK1 PIWIL2 PIK3C2G ONECUT3 SLC44A4 SLC9A4 MGAT3 LMTK1 CAPN13 BCAS1 ADGRF1 RBM44 POU2AF3 KITLG TFF2 SLC6A20 VILL PLAC8 FAM177B FNDC4 TNFRSF11A GPRC5B RFLNA CATSPERB FOXA3 AK7 EDN1 ARL14 IL22RA1 DUOXA2 TRIM54 HHLA2 AKR1B10 ADAMTS9 PRKCG FUT3 FMO5 POC1B-GALNT4 POF1B POU5F1 FER1L6 CCDC68 OR2A7 PRR15L SLC26A5 VSIG2 IL17RB TRIM31 TSPAN8 CDHR5 EPS8L3 SLC1A1 GPX2 CIDEC GATA6 HNF4G ANO7 FSIP2 NOSTRIN IL1RN BTBD16 UGT1A9 RASAL1 RNF39 PELI2 DYNC2H1 ZC3H12B SULT1B1 TM4SF4 BAIAP2L2 NRG4 C12orf75 VSTM5 HNF4A CTSE MUC20 PTPRR CRYM ERN2 CA14 AOC1 ERLN CLDN18 P3H2 CRACD ATP7B ARHGAP42 PROM1 CAPN5 TMEM45B FKBP1B S100P DUOX2 PNMA2 HSD17B2 GREB1L PRSS12 ANK1 TOX3 MSLN TIMD4 C2orf72 PDE4C ALDOC SAMD13 UST SDR16C5 PTGIS NHERF4 TSPAN1 CARNS1 LYZ ANKS4B OMP IQGAP2 CYP4F12 CCDC183 RAPGEFL1 ANKRD36C MKRN2OS GATA4 MUC5AC FGD5 MIA2 SLC10A5 CYSTM1 DEGS2 BEND7 SFTA2 KCNH8 LGR5 SLC6A14 LRRC66 FCHO1 CYP2C19 WBP2NL MUCL3 MROH7 TMEM272 PLLP C11orf86 B3GALT5 KBTBD12 RNF183 KY DRC12 PDZK1IP1 SLC9B2 HTR1B ZC4H2 AKAP19 MYOM1 FOXH1 PRSS3 C11orf91 DRD1 S1PR4 ONECUT2 CXCL5 SLC9A2 RNF128 TAC3 TMEM163 SPATA31H1 SGPP2 RNF133 IHH MGAM SYTL5 ATP10B MTMR11 GABRP CHST4 UGT8 SULT1C2 MUC17 PKDREJ HYAL1 DQX1 BCL2L15 SHH IL20RA AGR3 PNPLA3 AGBL1 MYRF CMBL TMPRSS3 NPSR1 SCIN IGSF9B BCO1 CFAP46 CAPN9 TMC5 NR1I2 PGCKA1 UGT1A1 POU2F3 NR3C2 GALNT5 GRAMD1B NR0B2 ANKRD29 SEMA4G IL1R2 VWA3B SEMA3B PSORS1C1 GCNT3 GPR160 CIMAP2 SOX21 ICOSLG MRAP2
